Source: Rummagene, which extracts columns of genes from supplementary tables. Genes are given as human symbols even where the study used another organism, and not in the table's order.

Genes (5): TP53, PMS2, ARID1B, POLE, PTEN
Column: v1.xml-TABLE_1-Gene

Paper: PMC13551090
